Paper: PMC4580625 (part 4 of 22)
Source: Rummagene, which extracts columns of genes from supplementary tables. Genes are given as human symbols even where the study used another organism, and not in the table's order.

Column: pone.0138726.s006.xlsx-Immune_molecular_modules-CXCL6_mod
Genes (100): PPP4R1 TREM1 ZNF746 MTHFS MSL1 ANAPC13 RPGR DHX34 YPEL3 CANT1 ZDHHC18 DYNC1LI1 ABHD5 PBX2 CMTM2 SOD2 FCHO2 TAGLN2 ABHD4 TAF7 MAP2K4 INKA2 PNRC1 ERF CTBS CASC3 MPZL3 CASS4 YIPF3 RBM23 TZMP1 SLC15A4 NECAB2 CPPED1 BBIP1 STK40 ANP32A UBE2R2 OSBPL2 REPS2 CFAP45 LITAF OSGIN2 R3HDM4 AOC2 REM2 C5AR1 CCNDBP1 CHST11 INPP5A F11R SDCBP CCNJL RAF1 SFN ARHGAP9 DEDD2 RGL2 ZNF552 MPPE1 ITM2B PANX2 HNRNPH2 SLC19A1 KY FAM174A TMCC1 CYRIB SLC22A1 STARD10 ADGRE3 GLT1D1 RAP1A VMP1 IKBIP UBE2B OAZ2 ICAM3 PHOSPHO1 CXCL6 TSEN34 CXCR2 NDEL1 EPS15L1 CEBPB RASSF3 PAIP2 C3orf62 XKR8 MLF2 RMND5A PITPNA LXN TMEM71 TPRG1L ERGIC1 UIMC1 CFAP92 SEC14L1 PIGX

Column: pone.0138726.s006.xlsx-Immune_molecular_modules-DEFA3_mod
Genes (95): ORM2 TCN1 BORCS8 BTNL3 UBE2B IFNGR1 AURKAIP1 PI3 RGS19 CHRNA10 OLFM4 LITAF PRR13 JPT1 CLIC1 CEBPE ISY1 GNB2 CYP2D7 DEFA3 GPSM3 H2AZ1 CHIT1 DHRS12 C10orf105 RHOG CAMP CHMP2A GNAI3 ABCA13 ZNG1F GOLPH3L RILPL2 EPOR CEACAM6 MAP2K3 LILRB5 INAFM1 MPO RNASE3 FPR1 CDKN2D CTSG SLPI HOXA2 ZDHHC12 LTF CCDC71L HLA-B UBE2M PRTN3 LY6G5C PGLYRP1 NAMPT LST1 AZU1 SPATA2L MYL12A RTF2 DEFA4 RNF175 CDC123 GRK6 LY96 H2AC6 PRRT4 CRISP3 MMP25 GPR65 SCN1B S100A11 CA4 MYL12B FGF13 CEACAM8 DEDD2 R3HDM4 TSG101 ARRB2 COL17A1 MED11 ELANE BPI SH2B2 SDF2 PSENEN TNNI2 NOP10 IFITM2 OCLN LMNB1 NFE2L2 H2BC12 HLA-G LCN2

Column: pone.0138726.s006.xlsx-Immune_molecular_modules-EBI3_mod
Genes (69): ACP5 KLK1 CD80 PLEKHG7 SWAP70 DOK7 CYB561A3 DNAH8 PARM1 SYBU HLA-DOB KCNN4 BANK1 LGMN SMARCB1 FBXO10 QRSL1 BLK CD70 BACE2 SPIB POU2AF1 PKIG C11orf24 PPP1R14A TAS1R3 SMAGP COCH CD1C TNFRSF13B FCRLA EBI3 IL7 CCDC50 NXPH4 TMEM156 DYNC2I2 EHD3 SIGLEC6 BHLHE41 GATM MS4A1 BTNL9 COL4A4 PNOC MGAT3 CCDC106 CD79A SYNPO EML6 CPNE5 PDLIM1 P2RX5 DUS2 CD19 TEX9 CRACR2B SHMT2 WNT16 NIPSNAP3B ACSF2 BLNK ZBTB32 GPT2 DYRK4 CD79B HTR3A OSBPL10 CHAD

Column: pone.0138726.s006.xlsx-Immune_molecular_modules-EREG_mod
Genes (98): ADA2 THAP2 MITF TUBA1C PLBD2 TICAM1 TTYH3 CTNNB1 CPVL FCN1 RNF217 OAF MAPK7 UBXN11 SOWAHC TNFSF13 ASGR2 S1PR3 PRLR NHSL1 PPIF UGGT2 EREG PEA15 ZBTB43 ZFHX3 CPNE8 MRAS PTX3 OTUD1 DIPK2A RIPK2 CD86 SLC3A2 TRMT6 ATF3 CCDC88A RAB39A CTIF DUSP6 CD68 RAP2B FOSL1 DDX21 AHR PLXNB2 INSR CD300E LDLRAD3 TRPM4 PNKD NRARP FBN2 TMEM170B FUCA2 RASGEF1B PNP LRP1 ZNF385A IL1B EMP1 PLEKHG2 HBEGF CDKN1A NIBAN2 KLF10 MPEG1 MN1 BTBD19 CNTLN SRC IRGQ TMED5 SDC4 CREG1 ADAP2 VENTX NID1 FGD6 TMTC2 TOMM40L MMP19 MAFG NLRP3 SOCS6 LRRC59 SPHK1 SGK1 MAN2B1 MAPK6 IQSEC2 PHLDA2 TGFBI FUT4 EAF1 FXYD6 MFSD2A MAFB

Column: pone.0138726.s006.xlsx-Immune_molecular_modules-FAM3B_mod
Genes (94): ARFIP1 AP1M2 NEBL HOXA2 C10orf105 BACH1 CSF1 BUD31 MAK ALDH1A2 TSPAN2 SPOPL RRAGD SLC67A2 SAT1 NFYA RAPGEF3 CADM4 PTP4A3 RAB37 HLA-C NKX3-1 MAP3K5 IER2 FAM3B ANKRD13A SMTNL1 TMEM132D REM2 PRR13 MRTFA ASPRV1 LRWD1 RNF185 POLB FAS LYRM1 MAP3K13 PTEN GNMT LPIN2 RTF2 RP2 GGT5 FOXO3 NBN FCGR3B B4GALT5 MNMIP1 SKAP2 PSME3IP1 RNF122 TNNT3 PLAGL1 TUFT1 CAMKK1 EVI2B PPP2R3C SEMA3B TMEM154 RARA ITPK1 NCOA2 PAK1 TMOD2 CRADD PRRG4 CACNA1E CEP63 LRFN1 JMJD1C CD53 FCGR3A HOXA1 SCRN3 TRIM6 KCND1 CHMP3 DHRS9 NT5DC4 PRMT2IP SBF2 PPL ADCY4 CHIT1 GBP6 SCLT1 HLA-E MXD1 GLUL H2BC18 CYB5R4 NINJ1 ABCA1

Column: pone.0138726.s006.xlsx-Immune_molecular_modules-FAM3C_mod
Genes (95): C11orf24 DERL3 CNR2 RRAS2 BCL11A FCRL2 CCDC106 CD79A CXXC5 FAM3C FCER2 VPREB3 CD19 CCDC32 KLHL14 MTSS1 TSPAN13 TCL1A DYRK4 CCDC191 FADS3 HLA-DOA PKIG BLNK NEK8 KCNH8 PTPRK TCF3 EBF1 STAP1 NIBAN3 SAV1 AFF3 AGPAT5 E2F5 SWAP70 POU2AF1 DEXI TPD52 ZDHHC23 GGA2 TNFRSF13C DENND5B CD40 BCL7A RABEP1 EIF2AK3 OSBPL10 CD72 SNX22 ZCCHC7 SCN4A BEND5 PAWR DYNC2I2 CRIP3 RFX5 FAABTP SMC6 QRSL1 KLF8 DPF3 STRBP FCRLA SNX25 MS4A1 CYP2U1 TCF4 PLPP5 RAB30 BANK1 MOB3B PNOC QSOX2 TIMELESS KHDRBS2 FBXO10 ABCB4 LARGE2 FCRL1 HIP1R PCDH9 PAOX HLA-DOB PYCR3 ZNF821 RABEP2 CDCA7L CD79B CD22 NUP88 TMEM156 KMO TOP6BL PMEPA1

Column: pone.0138726.s006.xlsx-Immune_molecular_modules-FASLG_mod
Genes (96): MAPRE2 EOMES FGFBP2 XCL2 AJM1 ST8SIA6 PAFAH2 PRR5L YES1 ADGRG5 NKG7 FEZ1 NMUR1 KCTD10 SBK1 PTGDR CD7 KLRF1 ERMP1 AKR1C3 PLEKHF1 RASSF1 NCALD GZMA CAPN15 NCR1 GNPTAB TOX SAMD3 TBC1D31 ADGRG1 CHPF RGS9 PYHIN1 MVD MATK MMP23B POFUT4 MLC1 PRSS23 LLGL2 PDGFRB STK39 ARVCF ENPP5 SGSM1 C1orf174 SH2D2A CTSW C1orf21 GNLY RHOC SYT11 SH2D1B SSX2IP VANGL1 F2R RAB27B TRPV3 PODN HOPX DHCR24 MIB2 CEP78 KLRC1 PIF1 B4GALT6 TTC38 CD160 GZMB PRF1 CD247 B3GNT7 ERBB2 SPON2 TBX21 S1PR5 OSBPL5 ELOVL6 PDGFD RMDN3 PPP2R2B CLIC3 UAP1 FCRL6 FASLG NPC1 KLRD1 TOGARAM2 CHST12 IL2RB ABHD17A SLAMF7 LIM2 GNGT2 NCAM1

Column: pone.0138726.s006.xlsx-Immune_molecular_modules-FGF13_mod
Genes (99): SRGN SDCBP LILRB3 CHSY1 HAPSTR1 LIMK2 WBP2 FPR1 MXD3 LY96 NT5DC4 SCRN3 CDKN2D IRF2 RAB5A MMADHC MBOAT2 EXOC6 NAMPT BASP1 CASP4 SLC22A4 MAK MXD1 CD53 JPT1 ST3GAL2 RALB RNF149 FCGR2A UBE2D3 ZNF438 ABI1 SH3GLB1 FAM53C FPR2 GK FBXL5 RAB21 CAPZA1 BCL2A1 RNF13 DEDD2 TMUB2 FCGR3B TLR1 BCL3 H2BC5 H3-3B LYN SIGLEC5 GPSM3 ARHGAP26 CLEC2B NRDC TRIM25 ALPK1 SELL GCA TUFT1 ARLN PTEN GNAI3 ACSL1 LMNB1 IFITM2 NFE2L2 CFAP58 UBAP1 TLR4 SNX6 CCDC71L PRR13 DHRS12 LITAF AQP9 CYTH4 COP1 GNG10 RAB8B H2AC6 MMP25 CIRSR IFNGR1 CYRIB H2BC12 VASP RTF2 ZNF200 UBE2B PPP1R3D FGF13 ANXA3 FFAR2 LRFN1 ECE1 TSC22D4 ADM ASPRV1

Column: pone.0138726.s006.xlsx-Immune_molecular_modules-FLT3LG_mod
Genes (88): CD6 EEIG1 ATG9B CAMK4 MAL ATP6V0E2 GAMT HPCAL4 RCAN3 MLLT3 TRIM46 EPHX2 TRABD2A CFAP68 LEPROTL1 RASGRF2 LDLRAP1 FLT3LG CDR2 SIRPG IFT38 SUPT3H ITM2A SLC2A4RG HID1 TLE2 PBX4 TCF7 TMEM25 ASIC3 THEM4 ITK ZNF101 TC2N FBXL16 LEF1 ENO2 TJP3 TCEA3 CD3D BICDL1 PLEKHG4 NAP1L3 TNFRSF25 LINS1 LMTK3 OCIAD2 RHPN1 SLC22A17 SVIP CFAP36 HSD17B8 AMIGO1 LSR PIK3IP1 HAPLN3 LDHB GOLGA7B UBASH3A IL11RA STMN3 ADAMTSL5 NCOR2 APBB1 ZBTB46 AQP3 PLEKHB1 CDC50B TMEM116 CD28 CCDC66 TESPA1 C12orf57 RNF157 PASK CNPY4 RRS1 MAN1C1 PPP1R3F CD3E HABP4 RETREG1 CD5 DGKA FAM241B BCL11B VSIG1 IL7R

Column: pone.0138726.s006.xlsx-Immune_molecular_modules-GALNT14_mod
Genes (96): EXOSC4 GRINA MAPK14 MKNK1 STXBP2 NAIP SHOC1 CEACAM4 PFKFB2 MMP9 VNN1 CAPN13 RABAC1 FKBP5 KLF14 GPR84 FHIP1B OPLAH S100A12 GYG1 CD163L1 VPS9D1 TDRD9 RGL4 KCNMA1 IL1R2 MCEMP1 PCOLCE2 PLIN5 DNAH17 HPGD PGS1 KLHL2 ST6GALNAC3 UPB1 ECHDC3 AP3B2 ARG1 CD82 P4HA2 CLEC4D ALPL GALNT14 PLB1 FCGR1A CD177 NECAB1 ITGA7 ZDHHC19 LTB4R RNF146 GGT1 KCNH7 CYSTM1 POR GBA1 MROH6 S100A8 LILRA5 TLR5 ANKS1A B3GNT8 KCNE1 LRG1 XCR1 ROM1 KCNG2 TRIM9 S100A9 SIGLEC9 OLAH PCSK9 PYGL SLC51A UBE2H LILRA6 PPM1M ITPKC DDIAS RNF10 GRB10 SIGLEC10 HSD3B7 EHD1 ATP6V1C1 PLIN4 NLRC4 MLLT1 HP NSUN7 FLOT2 DACH1 CR1 PGD HK3 SPATC1

Column: pone.0138726.s006.xlsx-Immune_molecular_modules-GDF11_mod
Genes (98): DNAJC9 PJA1 WDR54 ITGB7 DMPK SP4 GOPC ZNF792 FBXO31 TMEM106C WDR76 ZBTB14 SLC41A1 LRBA KIF3A RLIG1 MLLT6 ATAD1 PRKACB FAM169A DYRK2 CARD11 RBL1 BMPR1A ITPR3 ABCA3 AKT3 SLC39A14 KLF12 OXCT1 FBXO44 NPAT ANKRD39 ZFP90 CD96 PPP1R13B RAD18 CLSTN1 PCYT2 MARS2 MAGEE1 CCDC120 ABI2 PCBP4 TDRKH ANKS6 AMIGO2 RPUSD2 ZBTB4 PIP4K2B FBXW4 HARS1 NAE1 TRIM32 KIF22 LRRC14 MSH2 LBH BMI1 EVL TMC6 BIN1 RAB11FIP3 DLG3 MSANTD3 PRR12 SLC25A38 NLRC3 LTBP4 ZMYND11 SLAIN1 SARM1 BUB3 GALNT12 NUP210 CARNMT1 SACS GDF11 SPOUT1 SLC25A23 FBF1 SAMD10 SEMA4F INTS2 POMGNT1 ALDH18A1 C3orf18 JADE2 LPIN1 CDC25B LAX1 TCAF1 MAGED1 LANCL1 HAUS6 TRIM59 PLEKHA1 ZNF831

Column: pone.0138726.s006.xlsx-Immune_molecular_modules-GDF7_mod
Genes (94): PAWR EBF1 SYBU IFT57 SIGLEC6 CD22 SEL1L3 FCRL2 EFCAB13 PSD3 CCDC106 CCDC50 TEX9 PLEKHG7 BEND4 PKIG DENND5B KCNIP2 GEN1 ABCB4 BLNK ZNF711 DDR1 BHLHE41 QRSL1 SMC6 MS4A1 OSBPL10 LARGE1 COCH COL4A3 CIITA TCF3 FBXO10 POU2AF1 KLF8 SWAP70 SYNPO GNG7 E2F5 TAF1A STRBP CPNE5 IFNLR1 CDCA7L CACNA1F SNX22 GGA2 NEK8 PARM1 FARP2 FCRL1 TPD52 USP6NL ADAM28 WNT16 LAMC1 TCF4 ZNF860 SLC9A7 COL4A4 RALGPS2 RHOBTB2 COBLL1 CD19 SAV1 CELSR1 TIMELESS CD40 AFF3 JAM3 AHNAK2 BANK1 CNR2 ZDHHC23 RASGRP3 BCL11A ZDHHC21 ITPR1 NIPSNAP3B LAMA5 GDF7 GATM JADE3 ADD2 CD80 PAX5 MAP3K9 BLK TNFRSF13B TNFRSF13C BTNL9 EHD3 IL7

Column: pone.0138726.s006.xlsx-Immune_molecular_modules-GHRL_mod
Genes (97): TMEM234 VAV1 ITM2B CMTM2 PRR13 C18orf32 INKA2 GMPR2 ATG16L2 IGSF6 RASGRP4 NCF4 JAML CEACAM3 OAZ2 FGD3 CLEC4E CD58 LILRA2 DAPK2 WAS PDLIM7 PFKFB4 MPPE1 PACSIN2 TNFRSF1A PIP4P2 P2RY13 LRRC25 VRK3 TSEN34 AGER SLC19A1 NINJ2 STX10 PISD MPZL1 PHC2 ARHGAP27 ZDHHC18 ABHD3 MXD3 BANP FRAT1 NFYC STARD10 NSFL1C AOC2 ANAPC13 FRAT2 STX3 DPEP2 ZNF213 GHRL SLCO3A1 YPEL3 ISL2 DNTTIP1 TAF12 MBOAT7 SNX11 ABTB1 COP1 RGL2 HCLS1 CRK YIPF3 REPS2 PILRA LPAR2 SMAP2 ICAM3 CKLF ACOX1 F11R IP6K1 WBP2 VMP1 ZMAT2 CHMP2A CSF3R ARHGAP25 MSRB1 UPF1 MED25 PTAFR LY96 NCF2 RTF2 CCNDBP1 GMFG CCDC17 TALDO1 MTFMT GABARAPL2 ATP6V1B2 CXCR1

Column: pone.0138726.s006.xlsx-Immune_molecular_modules-GMFB_mod
Genes (96): INPP5F LRCH1 RFX5 DOT1L NRAS ZNF300 TRIO DUSP28 MIOS QTRT2 GMFB ZFR FER MAPK8IP3 ZMYM6 BCAP29 DNAJC10 IRF8 C2orf69 ZC3H15 MTHFD2L KBTBD8 XYLT1 MTSS1 RBM15 TRAK1 ARL5A TRAPPC11 SEC63 GFM2 DEPDC5 DNMBP NRIP1 CHML ZKSCAN2 ARHGEF7 MTHFR DMXL1 MED14 HYCC1 RRAGB TMEM192 WDR11 GATAD1 PRKD3 CEP152 TRA2B CCDC18 TBC1D5 ING3 VHL ASB14 ZNF326 HMBOX1 CNNM4 SFT2D2 SREBF2 ZSCAN29 KDM4C SLC25A32 RUFY3 VRK2 MDM4 SPRING1 POLK FOXP4 GSAP CLCN6 RSRC2 CSNK1G3 L3MBTL4 LCORL KLHDC10 CHD9 GANC ATXN1L CACFD1 PANK3 SQLE ZNF736 DGKD APPL1 HNRNPA2B1 MTMR9 BTBD1 SLC4A8 REL NIPAL2 DMAC2L ATP2C1 SERTAD2 ETNK1 RIC1 USP12 ATP10D CAMK2D

Column: pone.0138726.s006.xlsx-Immune_molecular_modules-GMFG_mod
Genes (99): TMEM120A GABARAPL2 FPR1 RGS19 LY96 PRR13 MTHFS MBOAT7 H2AZ1 PHC2 NINJ2 CDA S100A11 IMPDH1 RNF167 MSRB1 SPI1 GNB2 CNN2 SLC19A1 AURKAIP1 AGER TMEM91 ZDHHC12 GMFG GPANK1 VASP STX10 LPAR2 SSU72 SLC16A3 B3GNT8 LAMTOR4 MXD3 FLOT1 S100A9 TMEM59 RTF2 NFE2 PSMD4 GSN NOP10 PFKFB4 HCK ARPC5 TXN RPS6KA1 PPP4C S1PR4 HSPA1A LRRC25 ARL3 GPR108 ARRB2 GPSM3 IL10RB CYBC1 CORO1A CCDC17 CD53 NCF4 JPT1 NARF NQO2 FUT7 WAS ZMAT2 PSMB3 CKLF JAML ANXA11 ICAM3 TNFRSF1A TAF12 LST1 RHOG CMTM2 CHMP2A ABTB1 DGAT2 HCLS1 TALDO1 EGLN2 MTX1 MYL12B DNTTIP1 MED11 ATP6V0E1 SDF2 YIPF3 TSEN34 SELPLG ALOX5AP ARHGDIB YIPF1 FRAT2 PSENEN RER1 PDLIM7

Column: pone.0138726.s006.xlsx-Immune_molecular_modules-GPI_mod
Genes (99): POLR2L DDRGK1 HSD17B10 RDH11 ACP2 SLC25A10 CD99L2 TBL3 ENTREP3 CAPNS1 TIMM13 VAC14 PSMC3 CUEDC2 KDELR1 ENO1 DPP3 CCDC22 MTCH2 AKR7A2 ALG3 NDUFAF3 YIF1B LRRC41 VAMP8 CTNNBL1 UQCRC1 RTL8C P4HB ATP5F1B PEPD PKM ETHE1 AIFM1 TXNRD2 APEH GYS1 MDH2 GPI MYG1 FIBP ALDH4A1 SNX17 HPRT1 NDUFB9 SIL1 CYB5D2 XRCC6 MYDGF EIF3I ATP5MC3 FNDC10 ECHS1 RPN2 HCFC1R1 TXNL4A VPS35L PTDSS1 VDAC1 NSDHL SND1 CDK5 MRPL23 SUGT1 FAM234A ATP5F1A GTF3C6 DMAC2 EFTUD2 HNRNPM CRLS1 MAP2K5 CPSF3 PLOD3 PLA2G15 COX5A CMAS CSRP1 TUFM ETFA PTPA CRYL1 ECH1 CENPB CCDC124 CCT6A PRADC1 COPZ1 JOSD2 ERGIC3 PSMB2 NDUFS7 PCBD1 SEC61A1 RNF187 EMC10 TXN2 TPGS1 SSR3

Column: pone.0138726.s006.xlsx-Immune_molecular_modules-GREM2_mod
Genes (90): TMEM116 GREM2 TCAF2 CCR4 TCF7 IL7R LINS1 PI16 FOXP3 CTLA4 LRIG1 FHL1 ICOS IGSF9B FBXL16 NEFL ST8SIA1 RTKN2 ITM2A CACNA1I GALT CAMK4 RNF207 NPDC1 INPP4B WNT7A ST6GALNAC1 GOLGA7B PLCL1 TRIM46 TBC1D4 KIF5C AP3M2 GCNT4 IL11RA MAL RCAN3 PPP1R3F CFAP36 MDFIC HAPLN3 GRPEL2 MFHAS1 HPCAL4 TSHZ2 CD6 VSIG1 MCOLN3 MAF TESPA1 CCDC85C FBLN7 NOS3 THEM4 WWP1 BAG3 TRAT1 FBXL8 FLT3LG TNFRSF25 AQP3 GPHN NR1D1 IL2RA CDC14A PTPN13 AXIN2 CDC50B FAAH2 HLF DGKA CEP170B ANK3 DUSP16 CD5 CD40LG TJP3 ISM1 ATP8B2 DPP4 ACSL6 DOCK9 HABP4 HSF4 EDA TSPAN18 ACE TTC39C CD28 SUSD4

Column: pone.0138726.s006.xlsx-Immune_molecular_modules-GRN_mod
Genes (100): NRM SEC11A UBAC1 TK2 CD14 CTNNA1 POLR2E SH3BGRL3 GLB1 LAMTOR2 TM9SF4 ACSS2 HMOX1 HM13 TMEM179B ARPC1B CTSD GAA PGAM1 MACROH2A1 HEXB MGST2 EMILIN2 ABHD8 IFI30 MCOLN1 PGLS GSTO1 SLC38A10 RAB32 TIMM8B KCNK6 KIAA0930 PRAM1 TBC1D2 BRK1 ATP6V0C PSAP GRN LOXL3 EIF4E2 C19orf38 SMCO4 HOMER3 S100A4 CFP SORT1 NAPRT RENBP DENND1A MAPKAPK3 QSOX1 SMARCD3 TNFSF13 COPS7A GNA15 NKIRAS2 CD300C LTBR PRDX3 STAC3 NPC2 RNF135 GBGT1 S100Z CUX1 ZBTB47 SLC49A3 CSTA MICU1 LAMTOR1 DUSP3 HADHB CTSA APLP2 HAAO NUDT16 MFSD1 MGAT1 ALDH3B1 REEP5 EPN1 CREG1 GAPDH CD68 SLC25A11 RNPEP SERP1 CORO1B TPI1 ALDOA NANS PIGS CTSZ ANXA5 MS4A6A CSTB CAPG AGPAT2 CTSB

Column: pone.0138726.s006.xlsx-Immune_molecular_modules-HBEGF_mod
Genes (98): CPNE8 MPEG1 DAGLA NID1 PLBD2 VENTX SGK1 FXYD6 WDR45B VEGFA LGALS3 TOMM40L RIPK2 EAF1 MAFG DDX21 SERPINB8 FGD6 PNP FUCA2 TMEM170B UBXN11 TMTC2 LRRC59 PTX3 MAFB CDKN1A TUBA1C CD86 IL1B PRLR CPVL SLC3A2 SOCS6 SPHK1 KLF10 ATF3 CTNNB1 PLA2G7 EMP1 LILRB4 ID2 PID1 HBEGF ZNF697 NLRP3 FOSL1 OAF PEA15 ADA2 SASH1 ARHGEF10L THAP2 IRGQ FCN1 EREG ZFHX3 KCNMB1 TGFBI MITF IQSEC2 MAPK6 TMED5 SNAI1 CNTLN S1PR3 CCDC88A TPP1 EPHB2 PLXNB2 SRC TTYH3 RUSC2 SOWAHC INSR MN1 CD68 ZNF385A FUT4 SNX30 ADAP2 MFSD2A DUSP6 CTIF MRAS TICAM1 AHR TRPM4 PHLDA2 TRMT6 PPIF RNH1 CD300E RASGEF1B UGGT2 DIPK2A RAP2B MAPK7

Column: pone.0138726.s006.xlsx-Immune_molecular_modules-HDGF_mod
Genes (100): KDELR1 VKORC1 CDK2AP1 TNFSF12 UQCRC2 PLCB3 CSNK2B DUSP23 COPS7A IGF2BP2 DNAJC7 ZNF524 TIMM8B KCTD5 TM9SF4 PGLS TPI1 AP2A1 SUCLG1 BRK1 YWHAE GPBAR1 AP2M1 GLB1 DUSP7 RNF5 SERF2 GET3 PKM PSMF1 CSTB AP1M1 TBC1D2 UQCRC1 POLR2E CTDNEP1 HEXB KDELR2 FZD2 AP2S1 PLPBP SLC1A5 RTL8C CLEC10A GAS2L1 TMEM179B SEC11A POLDIP3 FAH HK1 PTPN18 SH3BP1 PLEKHB2 BLVRB VPS25 YIF1B CAPNS1 HDGF PDXK SLC25A11 PSMB7 LGALS12 CMTM3 MGST2 CD151 POLDIP2 PLA2G4A SEC13 GPX1 HMG20B NDUFB10 UBE2L3 BAG6 UBAC1 CLTA KCNK6 EIF4E2 TK2 RCAN1 CTSB TMED9 GRN PRDX3 LAMTOR2 SNAPIN ATP5MF LTAP1 SLC35F6 STMP1 ABHD8 SMCO4 ATP5PB CCT5 TMCO1 MYCL PIGS ENO1 ANXA2 TAX1BP3 CORO1B

Column: pone.0138726.s006.xlsx-Immune_molecular_modules-HGF_mod
Genes (100): ITFG1 HADHB SH3BGRL ADAM9 TRPS1 NCKAP1L SORT1 GLTP TMEM144 GALNT2 SEC23B CYP1B1 DRAM1 METTL9 TCAIM SDHC ZDHHC20 CMTM4 FBXO9 PDGFC MS4A4A GNS SMAD1 DNASE1L1 HGF GSR ERLIN2 RAB32 BCAT1 DDIAS PNPLA6 KCTD12 COLGALT1 CTSA ADGRE1 IRAK3 CD44 TP53I3 SLC25A24 SGMS2 MS4A6A OTULINL TBC1D8 SGK3 ACVR1B SMPDL3A TPP1 SLC25A40 ARNT AGFG1 SPATA6 SCPEP1 SLC31A1 CD163 PDSS1 TRPM2 ACER3 FLVCR2 TMX1 DPYD PLA2G4A KIAA0930 CSGALNACT2 ANKRD50 FAM151B GPR137B GBGT1 SMARCD3 NCKAP5L VPS26C KCNE1 VAMP7 EMILIN2 SPTLC2 COQ2 APLP2 COPA EXT1 TK2 TDRD9 S100Z NUDT16 GAS7 MFSD1 PRDX3 RHOU UNC5A TMEM167A ALDH3B1 TBC1D2 LRRFIP2 MACROH2A1 QSOX1 LEPROT LYPLA1 PIWIL4 SUMF1 DIAPH2 HK3 TPK1

Column: pone.0138726.s006.xlsx-Immune_molecular_modules-IFNG_mod
Genes (95): CD7 XCL1 NKG7 ENPP4 LIM2 YES1 CMC1 MRPL10 LLGL2 MATK C1orf174 PPP2R2B UAP1 TSEN54 KCTD9 CRELD2 EIF5A2 ZC3H12A NCALD TBX21 GNLY GZMB GZMA DSTN GFI1 IFNG SLAMF7 ARL4C JAKMIP2 PAFAH2 CD247 PTPN4 GZMM CRY1 PRF1 KLRD1 STK39 PDGFD CCL4 ADGRG1 SOX13 SLA2 XCL2 TGFBR3 C1orf21 CCL5 MYBL1 AUTS2 POLR2K PYHIN1 CD160 ABHD17A RMDN3 CEP78 SH2D2A APOBEC3H SYTL2 KLRF1 KIR2DL3 SH2D1B SPON2 MVD CTSW SAMD3 FEZ1 AKR1C3 CLIC3 RUNX3 FKBP11 TNFRSF18 PRSS23 SBK1 SSX2IP KIR2DL1 FASLG S1PR5 KIR3DL2 F2R GTF3C1 C12orf75 DUSP10 SLC4A4 FGFBP2 ARPC5L ENPP5 NPC1 HOPX SMAD7 RHEBL1 MAPRE2 TTC38 FCRL6 RASSF1 CHST12 TOGARAM2

Column: pone.0138726.s006.xlsx-Immune_molecular_modules-IL12A_mod
Genes (98): ANKAR FBXO10 EIF1AD PPP1R16B BEND5 CYP2U1 DPF3 TRAF5 CPAP TOP6BL ASB14 CCDC191 ZNF92 N4BP3 MS4A1 FARP2 BICD1 TCF3 DERL3 ZDHHC23 SETBP1 ZNF343 SNX25 SMC6 FADS3 ZNF711 FCRL2 IFNLR1 PLPP5 KLF8 USP45 IQCB1 SLC17A9 TIMELESS NDUFAF6 EIF2AK3 MAP3K9 AGBL2 CNR2 RRAS2 DCAF4 TNFRSF13C UHRF2 ZMIZ2 RRAGB HIP1R SLC30A4 GGA2 GEN1 SLC2A1 PTPRK IL12A RPAIN NOC3L HELQ SPPL2B BLK QRSL1 C12orf42 E2F5 TMEM134 SAV1 PAWR PHLPP2 TPD52 SEL1L3 LARGE2 PARP15 SGSM3 SLC25A42 SLC6A16 EBF1 ZCCHC18 FCRL3 TAF1A ZNF821 ZNF165 PRDM4 EFHC1 NEK8 STRBP IFT57 MATN1 SLC2A11 ZDHHC21 ODC1 ZFTA CCND1 CFAP418 QSOX2 DISP1 RABEP1 DDR1 TSPYL5 RABEP2 KIF20B STAP1 NUP88

Column: pone.0138726.s006.xlsx-Immune_molecular_modules-IL15_mod
Genes (100): PRLR ATF5 RNH1 CTNND1 NIPSNAP3A LILRB4 ZNF703 SCARB2 FAM135A ADPRH MAFG FUCA2 TTC7A AIFM3 TMEM106A CD68 INSR FGD6 NRROS SLC7A7 DIAPH2 PLXNB2 MAN2B1 TBC1D12 PEA15 UBE2E1 ADA2 TICAM1 ATF3 CTIF RAB39A DERA ARHGEF10L KYNU SCIMP CDC42BPB MS4A7 DHX57 CLCN7 FXYD6 SLC2A6 AP1S2 OAF ZNF385A TNS3 EPHB2 GCNT2 RBBP8 CD1D TTYH3 CCDC88A IRGQ SRD5A1 NEK3 DDX21 CNTLN SH3RF1 IL15 FUT4 KCNC3 SH3TC1 CTSH CYBB SAMD4A SLC35B2 CTSO RPS6KA4 NFKBIE LACC1 MTMR11 NHSL1 LILRB1 CLCN5 FUOM PPARGC1B CD300E SRC SLC25A13 NAGA RAB34 UBE2E2 NID1 BTBD3 STAC3 KLF11 CPED1 UGGT2 ARHGAP31 KCNMB1 IQSEC2 ADAP2 CD86 CDKN1A MYOF CPNE8 IRAK1 GRK3 BLVRA FCN1 BAHCC1

Column: pone.0138726.s006.xlsx-Immune_molecular_modules-IL16_mod
Genes (99): PIP4P2 AVIL C5AR2 C3orf62 HSDL2 SLC44A2 ZDHHC18 REPS2 TRAPPC14 SUPT20H PACSIN2 NPEPPS MARK2 ZNF217 ZNF701 LRIF1 TECPR2 AHCTF1 MAP2K4 UIMC1 ZNF652 DAPK2 ZNF746 SRPK2 ADGRE3 PUM2 BANP PRUNE1 RALBP1 SLC45A4 MINDY1 CXCR2 XPC ARHGEF2 RIPOR2 HAL PANX2 CNOT3 MTG2 LRRC4 FGD3 IP6K1 TNFRSF10C UPF2 ACOX1 CAMK2G CCDC125 THRAP3 INKA2 DHX34 BRD8 NUAK2 KIAA0040 ARAP3 RUNDC1 TLR6 RAD21 STX3 ARHGAP25 USP10 MANSC1 UPF1 AOC2 PIK3CD PAPOLG SEC14L1 MTFMT CRLF3 CEP19 ABTB1 MAML1 TGFBR2 KDM4B FHDC1 CYP4F3 RASSF3 IL16 LBR TMEM154 ZNF646 EPS15L1 PBX2 SLC25A44 RFFL ST6GALNAC2 KMT5B NUP98 MSL1 XPO6 DPF2 TPRG1L RGL2 MPZL3 FOXO4 RGS14 RSBN1L OSBPL2 CASC3 BKGD

Column: pone.0138726.s006.xlsx-Immune_molecular_modules-IL18_mod
Genes (100): ZCCHC24 ANKRD50 PSAP SGMS2 SNX21 SLC31A1 LDLRAD3 EIF4E2 ADAM15 CCDC149 SLC2A9 ERMAP TGFBI NAGA GLB1 APLP2 FUCA2 SLC49A3 CPM LOXL3 REEP4 CD300C SEC11A HOMER3 ALDH3B1 GET3 ASRGL1 TM9SF4 SUMF1 S100Z SMCO4 FBP1 PAQR4 GLTP PLCB3 MS4A6A CSTA RASSF4 FCN1 PVR TMEM144 FOLR2 HMOX1 LAPTM4A HNMT ALDH2 KCTD12 COPS7A CD33 ATP6AP2 LRP3 ZNF385A AOAH RTN1 DUSP3 ZDHHC7 SAP30 SLC7A7 MARVELD1 ITFG1 ARSD RNF217 MFSD1 MGST2 MGST1 CMTM4 IL18 ZFAND5 PIGS HEXB CPVL TK2 NKIRAS2 CNTLN ZNF697 CARD9 SLC39A11 CREG1 TPP1 CD1D LRMDA TMX1 CD68 TMEM150B CTSB VIM TNFSF13 TBC1D2 CSF1R PRDX3 HAAO CTSZ PNKD CATSPER1 TOR2A ADAP1 ASGR1 SPRED1 DAPK1 COQ2

Column: pone.0138726.s006.xlsx-Immune_molecular_modules-IL1B_mod
Genes (97): GLB1L CNTLN SERPINB8 CST3 ZFHX3 MAN2B1 INSR LILRB4 IL17RC CRTAP ADAP2 UBXN11 CREG1 CCDC149 DLG4 DAGLA UGGT2 LRRC59 FUCA2 FUT4 VENTX FOSL1 IL1B TPP1 CLEC4G EAF1 PID1 ADAM15 S1PR3 FXYD6 KLF4 FGD6 OAF AHR CES1 MAFB ALDH2 ID2 VIM SLC3A2 DUSP6 KCNMB1 TGFBI MTMR11 NID1 BTBD19 NLRP3 MAPK7 HBEGF PSAP ZNF697 ARHGEF10L PTX3 SLC7A7 ZC3H12C TNFSF13 TMEM170B OTUD1 CD68 ATF3 CPVL THAP2 MITF IQSEC2 MAFG RUSC2 MPEG1 RIPK2 CD86 PLXNB2 NAAA ASRGL1 SGK1 TTYH3 CARD9 PPIF MFSD2A PEA15 PLA2G7 ZNF385A TICAM1 KLF10 ZNF703 MRAS TMTC2 PNKD AP1S2 CD300E SLC2A9 LDLRAD3 NAGA AIFM3 PHLDA2 CD33 PHAF1 FCN1 RAP2B

Column: pone.0138726.s006.xlsx-Immune_molecular_modules-IL1RN_mod
Genes (98): IFIT5 DDX60L RIGI RIPK1 KPNB1 PIK3AP1 NT5C3A SHFL SEC24D TNFAIP6 KPTN BNIP3L TDRD7 HNRNPLL PHF11 UBE2L6 TRIM38 AGRN ABTB2 PARP9 NUB1 MX2 RSAD2 SHISA5 SP110 ISG20 RAB8A RNF213 OASL ZNF684 SAMD9 TRIM5 HERC5 TNFSF10 RSPH9 DAPP1 IFT56 DHX58 OAS3 PML LAMP3 IFI35 MAD2L1BP HES4 TRIM22 APOL1 DISC1 IFITM1 CMPK2 CCDC146 DZIP1L ETV7 CD274 SELL IL1RN XRN1 DRAP1 NFIL3 TOR1B DOCK4 NAPA NMI IFIT3 FRMD3 CACNA1A IFIT1 TNFSF13B SRGAP2 C1GALT1 CASP5 PRKD2 ACOT9 GALM IFI6 LYSMD2 TRIM26 ISG15 RBCK1 TRAFD1 IFIT2 NTNG2 ELF1 IRF7 IFI16 PLSCR1 USP25 BLTP1 FFAR2 MX1 USP18 TMEM123 SERPING1 ZNFX1 IFIH1 SAT1 ZBP1 CEACAM1 GTPBP2

Column: pone.0138726.s006.xlsx-Immune_molecular_modules-IL23A_mod
Genes (93): RPL24 RPL13A ARMH1 ATG9B RPLP0 RPL14 CCR7 PASK RPL22 RPS15A RPL18 RPL11 RPS27A RPS29 RPL27 RPS20 RPL34 RPS10 RPL36 FAM241B LSM5 RPS14 RPS3 RPS16 RPL37A RPL13 SOD1 HSD17B8 RPL35A EEIG1 RPL19 RPS19 RPL32 PIK3IP1 RPS27 NPM1 RPS21 RPL4 TPT1 RPL28 RPL10A RPL5 SORBS3 CFAP68 RPS18 RPLP1 RPS2 RPL12 DPH5 RPS13 IL23A HINT1 RPLP2 RPL23 FAM162A CFAP36 RPS6 PRKAR1B STMN3 TFAP4 RPL38 RPL31 MTRFR UXT LSR FLT3LG HABP4 MCUB RPL35 RPS4X RHNO1 FBL UXS1 TOMM7 NR1D1 PEBP1 RPS12 RPL30 LDHB PLEKHB1 RPL29 CRIP2 SUSD3 RPL37 C12orf57 RPS25 LEF1 RPS15 LYRM4 MAL CDR2 RPL36A RPL27A

Column: pone.0138726.s006.xlsx-Immune_molecular_modules-IL24_mod
Genes (95): SNX25 AIDA FANCE ZNF569 SPDYE3 MTO1 SHISAL2A CENPH GCSAM PFKM ZNF420 POLD2 RBFA ZNF248 RP9 ANAPC16 BCS1L TMEM134 TRAF5 RWDD3 C12orf42 LIMS2 ZNF607 CCNB1IP1 DCK LRRC56 ZNF681 NDUFAF6 ZNF382 ZNF439 HELQ SLC35F2 GPR18 FCMR MAGEF1 NFATC1 TOP6BL BCAS4 PYCR3 RCCD1 CNKSR2 TCF3 NEIL2 CCR6 TMEM243 CHMP7 TRIP10 CMSS1 MIX23 ANKRD16 QRSL1 WNT10A NOC3L ZNF544 ZNF559 SOX12 EPM2A ZNF343 KICS2 ZNF90 BEND5 ST6GAL1 HDHD3 GNB5 ZNF232 DIPK1A RHOH ZNF260 MMP11 CA11 ENTR1 ZFP62 ZNF775 DCAF4 ZFP82 AMN LY9 ZNF395 C10orf95 ZNF181 GPX7 ARMCX2 BRD3OS LIPE IL24 TMEM156 SLC29A2 ZNF680 DDX31 VEGFB GRAP ZNF512 TMEM267 PUS1 MAP4K1

Column: pone.0138726.s006.xlsx-Immune_molecular_modules-IL27_mod
Genes (99): NAGK SCO2 MLKL GNG5 RNF135 FGR ATP6V0E1 GLIPR2 C1GALT1C1 ERP44 AGTRAP ZMAT5 PRELID1 VAMP3 ARRB2 GSN CLEC4A SASH3 NAPA TYROBP ZNF787 LACTB THEMIS2 CALCOCO2 CINP ARL8A PLEK CIMAP1B PPCDC IL27 SCNM1 APOBEC3A SERPINB1 STX11 RAB24 MYD88 CARS2 DECR1 TOR1A RGS19 EDEM2 SUPT4H1 TPM3 RNASEK ARLN SFT2D1 PLEKHO2 IL10RB CHMP2B SECTM1 PSMB8 DHRSX PLSCR1 SART1 CASP1 CLIC1 ATG7 RAB1A TNFRSF1B DDAH2 RILPL2 GABARAP CD300LF TYMP GLRX CARD16 XRCC4 RHOG MYL12A CCR1 PRKCD ATG3 STK3 PRR13 TASL VSIR ACOT9 SPI1 SLC15A3 OS9 COTL1 UNC93B1 CLEC1A BRI3 RAB8A LMNB1 CD53 LMO2 SIGLEC14 DEDD BID OGFR SLC22A4 ARPC3 SERPINA1 PLIN3 STX10 LY96 SQOR

Column: pone.0138726.s006.xlsx-Immune_molecular_modules-IL32_mod
Genes (75): OGFOD1 SIRPG CD3D SPOCK2 GPR171 SKAP1 ANKH CD2 TECR CD27 PRKAR1B GRAP2 DGCR6L NAP1L4 PRDX2 NCOR2 BICDL1 ASF1A NMT2 GOLGA7B LAT PDGFB LDHB ABHD14A CNPY4 LDLRAP1 ERG28 PRKCQ BLMH TMEM204 PERP OCIAD2 RASSF7 BCL11B CCDC85C GIPC1 LIMA1 HSD17B8 PLEKHB1 LIX1L IFT38 CFAP36 USP20 MRPL49 SLC2A4RG AQP3 EVA1C TC2N IL7R CCDC167 RRS1 THYN1 CD3G IL32 LCK FAM241B CD5 SOD1 FLT3LG LIME1 HABP4 TRIM35 FAM171A1 C12orf57 ITM2A CD3E CDC25B AGFG2 DRC2 LRFN3 CD6 PLAAT4 ATP6V0E2 UBASH3A IGFBP3

Column: pone.0138726.s006.xlsx-Immune_molecular_modules-IL6_mod
Genes (95): HIP1R PCDH9 RFX5 BACH2 ABCB4 PTPRK FAM3C SLC2A5 TCTN1 ADAM28 DPF3 TSPAN13 FCHSD2 CDCA7L RALGPS2 AKAP6 PALM2AKAP2 CD22 CCDC32 BCL11A SWAP70 LARGE2 TAMALIN IL6 PAWR ITPR1 SMC6 PLPP5 POU2AF1 ZNF821 FCRL1 BEND4 HLA-DQA1 C12orf42 CD19 E2F5 EIF2AK3 ZDHHC23 RAB30 GLYATL1B PARM1 TRAF4 CD40 L1CAM CACNA1F RABEP1 SLC9A7 CXCR5 CD72 GGA2 UGT8 AFF3 ENAH DMXL1 ZCCHC7 KCNH8 QSOX2 DENND5B NIBAN3 MATN1 SCN4A TCF4 CCSER1 KCNIP2 COL19A1 AHNAK2 PAX5 TPD52 MYO1B STAP1 LIX1 MOB3B BIRC3 MS4A1 PIK3C2B SNX22 STRBP FARP2 TNFRSF13C NIPAL4 SCN3A KLHL14 PPFIBP1 FFAR1 KHDRBS2 BLNK RASGRP3 BCL7A USP6NL FADS3 RAPGEF5 EBF1 BANK1 BLK TAPT1

Column: pone.0138726.s006.xlsx-Immune_molecular_modules-IL6ST_mod
Genes (91): ACSL6 VSIG1 PRKCA BCL11B CDC14A ZNF862 SATB1 SORBS3 LINS1 THEM4 TSHZ2 BAG3 FHIT RETREG1 AXIN2 LMTK3 ALS2CL CDR2 TRAT1 HAPLN3 CTLA4 NOS3 SYDE2 TESPA1 LRP6 GCNT4 ITK LRRC8C MAN1C1 SLC7A6 LDLRAD4 MLLT3 TCF7 TCEA3 FAM184A DPP4 CAMK4 CACNA1I PLEKHG4 IL6ST KANK1 OXNAD1 RHPN1 MAL ATG9B ADTRP FAM153A VIPR1 ASIC3 LMO7 PPP1R3F PLCL1 HID1 EDAR SLC22A17 IL11RA RNF157 ZBTB46 ARMCX4 UBASH3A OBSCN RASGRF2 NDRG2 EPHX2 SERINC5 PCYOX1L AMIGO1 GP5 GPRASP1 EEIG1 INPP4B IL7R ITGA6 ADAMTSL5 FAAH2 ICOS TRABD2A FBXL16 DGKA RAB15 WWP1 RCAN3 CDC50B DCHS1 TLE2 TNFRSF25 LEF1 PIK3IP1 TBC1D4 CD28 GGT7

Column: pone.0138726.s006.xlsx-Immune_molecular_modules-IL7_mod
Genes (93): TCF3 BEND4 CD40 SNX22 DYRK4 EAF2 BEND5 CD79A CPNE5 HLA-DOA ABCB4 CD19 EBF1 MOB3B ZNF860 ZDHHC23 CCDC106 DENND5B FCRLA CDCA7L CD1C CD79B GGA2 QRSL1 TSPAN3 PLPP5 IL7 IFT57 BANK1 SMC6 WNT16 NIBAN3 LARGE2 SYNPO CYB561A3 USP6NL TPD52 ZNF711 SEL1L3 KMO LAMA5 BLNK GNG7 TCF4 NIPSNAP3B VPREB3 SYBU HLA-DOB SAV1 RASGRP3 NXPH4 MS4A1 BCL11A TOP6BL FBXO10 CNR2 CELSR1 CD22 E2F5 POU2AF1 STRBP PDLIM1 DYNC2I2 TMEM156 TNFRSF13B KLF8 PAOX C11orf24 PMEPA1 OSBPL10 BACE2 TEAD2 SWAP70 STAP1 RALGPS2 BHLHE41 PARM1 L1CAM P2RX5 FCER2 CR2 ZCCHC7 NEK8 CCDC50 PKIG PAWR FCRL2 COBLL1 WDR11 SPIB PNOC BLK SNX25

Column: pone.0138726.s006.xlsx-Immune_molecular_modules-IL8_mod
Genes (92): TUBA1A PTGS2 ABHD5 IFRD1 SAT1 CMTM6 CPQ FOS RBKS GAB2 JUNB ATP6V0B UBE2D3 ICAM1 MIDN NFYA TRIB1 HOXA1 CEBPB CFAP45 CCDC9 ERF CXCL6 BCL2A1 RNASEK TMUB2 ELL PRR33 CYTIP IER2 H3-3B GNAI3 ATXN7L3 H2BC21 RAPGEF2 KCNK7 CHST11 TLE3 CXCL1 ING2 EIF4A3 TREM1 SPOPL SRGN HNRNPC H2AC18 OSM RIT1 ITPRIP C5AR1 CXCL8 CWC25 SOD2 TOX4 RELT H3C4 FTH1 KY CFAP92 GLUL DUSP1 FOXO3 HEXIM1 RGS2 G0S2 GLA BTG2 AKIRIN1 COQ10B AMPD2 CACUL1 TMEM167B RAB43 H2BC18 ADORA2A DEDD2 BCL3 MYH10 HCAR3 CYTH2 DNAJB9 FBRS DAZAP2 ZFP36L1 PNRC1 SFN H2AC20 CASS4 SUSD6 HNRNPH2 SESN2 CHMP3

Column: pone.0138726.s006.xlsx-Immune_molecular_modules-INHBB_mod
Genes (99): INHBB HNRNPH2 VPS8 INPP5A SEC14L1 XPO6 WWP2 INKA2 THOC5 RNF149 UPF1 CCNJL MSL1 ADAM8 REPS2 CPPED1 CASS4 CANT1 ERF GMIP UIMC1 PPP4R1 TECPR2 SHOC2 ICAM3 OSBPL2 SMAP2 ZNF746 C3orf62 SSH2 MAEA SOD2 IPMK MARK2 ADGRE3 LRP10 NCOA1 CCDC125 KDM4B SLC45A4 PBX2 ACTN1 SPAG9 LITAF MBOAT7 PREX1 WIPF2 NUP98 IDS PACSIN2 EPS15L1 ZDHHC18 LRRC4 TMEM43 TLE3 TBL1X TREML2 R3HDM4 RALBP1 RYBP ZNF143 CTBS ANP32A BASP1 ZNF319 KIAA0232 NUMB MAP2K4 USP32 CASC3 STK40 RGL2 PIK3CD CFAP92 NIBAN1 DHX34 ZNF552 AHCTF1 AQP9 PHC2 SLC25A44 CDK19 ABTB1 RAB2A ELL RASSF3 LMTK1 FNIP1 XKR8 ERGIC1 DGAT2 SUSD6 TMCC3 VMP1 DEDD2 CRK RAF1 GLT1D1 HSDL2

Column: pone.0138726.s006.xlsx-Immune_molecular_modules-INSL3_mod
Genes (98): BORCS8 RNF167 CXCR1 GPSM3 B9D2 CTDP1 JPT1 CRADD GCA MSRB1 THOC5 CA4 FRAT2 GDPD3 S100A9 CARS1 JAK3 B3GNT8 PEAK3 GSN TACC3 RGS14 RGL4 SELPLG ALPL GMFG COQ8B MXD3 SHKBP1 NINJ2 ANXA11 MEF2B PGAP6 DHRS13 TNFRSF1A PGS1 DGAT2 PGLYRP1 CUTC CYSTM1 SLC16A3 FPR1 AURKAIP1 ST3GAL4 FUT7 PLIN4 ALOX5AP NARF MVP FGD3 EHD1 RHOG TSEN34 CNN2 PRAF2 FLOT2 PHC2 GRAMD1A MMADHC SSU72 PRR13 EGLN2 DNTTIP1 LY96 VAV1 CYBC1 CMTM2 S100A8 FLOT1 VPS9D1 APBB1IP AGER R3HDM4 HSPA1A LPAR2 CCDC17 CCM2 CEACAM4 CD82 NCF4 RPS6KA1 S1PR4 IFITM2 CD59 INSL3 S100A11 MBOAT7 TMEM120A NFE2 PLIN5 YIPF1 ARHGAP15 DEF6 GNB2 LRG1 CKLF ADGRG3 ZNF438

Column: pone.0138726.s006.xlsx-Immune_molecular_modules-JAG1_mod
Genes (99): SEMA3C AOAH INPPL1 TMED5 ANKRD50 APLP2 ETS2 NEU1 FAM151B DAPK1 CSGALNACT2 FGD4 HEXB KSR1 PPM1H IL18 GPR107 PPP2CA SLC16A6 OAT SSR1 ITGB2 STX12 RNF217 GLTP GNS ARRB1 MCTP1 CD302 VAMP7 DMXL2 TMEM167A SLC49A3 ATP6AP2 GDAP2 SLC31A1 RIPK2 NKIRAS2 FCAR MAML3 ATP6V0C DENND1A PDLIM5 PLEKHB2 KLHL18 SNAP29 LAPTM4A BTBD19 CSNK1A1 DYNLT4 ADAM9 EIF4G2 KDM1B BNIP2 DPYD ZBTB47 AKIRIN2 SLC24A4 CTNNA1 PTPRE NUDT16 TMEM170B PLD1 LEPROT TRIQK FAM110B GAS7 EXT1 ARSB PVR C17orf107 VPS26C MAPRE1 VAMP3 ZDHHC7 CUX1 AP2A1 MNT ADAP1 ZFAND5 SHC1 TOR2A LRRFIP2 GZF1 MCOLN1 DCTN4 JAG1 PLAA SRF RIOK3 MACROH2A1 ZCCHC24 MAP1LC3B TET3 ZNF697 AZI2 LATS2 TRIB1 CHP1

Column: pone.0138726.s006.xlsx-Immune_molecular_modules-JAG2_mod
Genes (97): LCN12 CD247 TFDP2 GK5 CD244 TOGARAM2 RHOBTB3 CARMIL3 ZFPM1 SH2D2A ADGRG1 C1orf174 FAM110C GNGT2 MVD RMDN3 LRRC43 SLFN13 MLC1 HES6 MMP23B YARS1 C1orf21 OSBPL5 TOX POFUT4 PRF1 FSD1 FCRL6 ARVCF BNC2 IL2RB KLRF1 TRIM17 PTGDR CEP78 PYHIN1 NPC1 PCDH1 DTHD1 KLHDC4 SSX2IP SPTBN5 HEG1 COLQ SPON2 LLGL2 B4GALT6 SGSM1 ADAMTS10 VANGL1 MATK KIFC3 NUDT11 ARK2C ERBB2 CERCAM ELOVL6 GNPTAB PDGFD MIB2 LIM2 ENPP5 HAVCR1 HIPK2 CHST2 ADHFE1 AJM1 ST8SIA6 JAG2 ABHD17A SH2D1B TBC1D31 POLG CLIC3 TBX21 ADGRB2 NMUR1 TRPV3 PRSS23 CAPN15 NCAM1 CD160 RASSF1 PPM1L PAFAH2 AKAP5 TSPOAP1 GFOD1 KCTD10 TTC38 COLGALT2 CAPN5 PODN ADGRG5 NCR1 FEZ1

Column: pone.0138726.s006.xlsx-Immune_molecular_modules-KIAA1522_mod
Genes (99): IL17RC MPEG1 ANXA2 TTYH2 LRP1 FCN1 CCDC88A MS4A7 RUSC2 MARVELD1 CES1 GAS2L1 MAN2B1 KCTD15 STARD8 SLC44A1 SGK3 ZFHX3 TPP1 CARD9 MITF CYBB VCAN NLN CPVL RASSF4 RNF217 MS4A14 NHSL3 FUCA2 INSR CD33 CRTAP OAF SOWAHC CNTLN CCDC149 CD86 TMTC2 SNX33 APP ARHGAP31 UGGT2 LDLRAD3 ADAP2 TMEM150B ADAM15 VENTX PLXNB2 PLCB3 ZC3H12C SLITRK4 SNX30 PEA15 PLD3 TGFBI AGAP3 ITSN1 MRAS DLG4 PLA2G7 AGPAT3 AIFM3 ADA2 CTSB ARHGEF10L ZNF385A FGD6 CYFIP1 SLC37A2 EPB41L3 NAGA ANO6 CD68 ALDH1A1 IQSEC2 DAGLA RPS6KA4 UBXN11 DUSP3 CD300E CPED1 TTYH3 PLBD2 SLC43A3 TDRD6 FXYD6 LAMB2 RNH1 CLCN5 NIBAN2 CSF1R FUT4 CPNE8 CTIF CD36 MTMR11 AP1S2 TNFSF13

Column: pone.0138726.s006.xlsx-Immune_molecular_modules-LRSAM1_mod
Genes (95): OSCAR PHKA2 NFE2 DOK1 RNF10 ZBTB48 ITPKC UBE2H PI4KB OPRL1 LRG1 EXOC3 ZNF341 PLIN5 MRTFA DDAH2 TMEM234 CCDC17 COQ8B POR EHD1 STXBP2 CLDN9 FUT7 S100A8 TFEB B3GNT8 TP53I11 S100A12 ACAA1 SLC16A3 TMEM120A CEACAM4 SIRT6 SART1 B3GALT4 SLC12A9 S1PR4 MMP9 GALK1 BORCS8 MAP1S MICAL1 RABAC1 TNIP1 SEMA4A MPZ SUGP1 STX5 LRSAM1 DBNL UBA1 CD82 PEAK3 GGT1 FLOT2 MED16 LILRA6 ZC3H3 TMEM115 PLIN4 CSK YIPF1 MLLT1 CYBC1 SIGLEC9 RPS6KA1 RGL4 P2RX1 ATP6V0A1 INTS3 ZDHHC12 AMPD3 SAFB TOLLIP SCAF1 BLOC1S1 ALOX5 MEF2B IMPDH1 PGD KLC1 SELPLG LILRA5 RHOG NUP214 S100A9 CYSTM1 TBC1D10B CYBA IGFLR1 ALPL ZYX GFOD2 GBA1
